Paper: PMC10299444
Gene lists read by software from the paper's tables and supplementary files (Rummagene). Names were converted to human gene symbols, whatever the organism studied; row order is not kept.

Column: ijms-24-10344.pdf-2-CD
Genes (14): CCR4, CCR6, CD14, CD19, CD24, CD27, CD38, CD4, CD5, CD8A, CXCR3, CXCR5, NCAM1, PTPRC
